Paper: PMC12256553
Source: Rummagene, which extracts columns of genes from supplementary tables. Genes are given as human symbols even where the study used another organism, and not in the table's order.

Column: Table1.docx-1-Gene_Symbol
Genes (28): CDKN1B, SIRT6, MDM2, TERT, NUAK1, LMNB1, E2F1, PML, RSL1D1, EZH2, UBN1, LMNA, RB1, CDK6, TERF2, SP1, SIRT1, CDK2, CDKN2A, ID1, ATM, BMI1, CDK4, CDKN1A, TP53, MAPK14, IL6, MAPK1

Column: Table1.docx-1-Gene_Symbol_1
Genes (27): ZNF277, CXCL8, NFKB1, RELA, IL1A, STAT3, WRN, CDKN2B, YPEL3, HMGA2, TBX3, HIRA, FOS, MYC, TBX2, KDM6B, PTEN, JUN, H2AX, CCNA2, POT1, H1-4, TERF1, IGFBP7, CGAS, PHB1, MAPK3

Column: Table1.docx-4-Gene_Symbol
Genes (10): MAPK3, IL1A, CDKN1A, SIRT6, IL6, CDKN2B, PML, STAT3, IGFBP7, SIRT1

Column: Table1.docx-5-mRNA
Genes (5): MAPK3, SIRT1, IL6, STAT3, IL1A

Column: Table1.docx-6-Transcription_factor
Genes (21): CEBPA, EP300, GRHL3, TFAP2C, POLR2A, ETS1, CTCF, ELF1, SMC3, FOSL1, CDK9, TFAP2A, KLF5, FOXA1, MAFK, ERG, KLF9, RAD21, FLI1, JUN, FOS

Column: Table1.docx-6-Transcription_factor_2
Genes (17): KLF4, TFAP2C, SPI1, TBP, BHLHE40, GABPA, ZNF263, MAX, BRD4, MYB, MAZ, POLR2A, FOXA1, E2F1, KLF1, KLF9, RUNX1T1

Column: Table1.docx-7-mRNA
Genes (7): MAPK3, IL1A, CDKN2B, CDKN1A, IL6, PML, SIRT1

Column: Table1.docx-8-mRNA
Genes (6): SIRT1, PML, IGFBP7, CDKN1A, MAPK3, CDKN2B

Column: Table1.docx-8-RBP
Genes (15): RNPS1, PTBP1, DDX3X, ALYREF, CSTF2T, UPF1, HNRNPC, RBFOX2, TARDBP, SCAF8, RBMX, YTHDF1, ELAVL1, SCAF4, G3BP1

Column: Table1.docx-8-RBP_1
Genes (18): SCAF8, UPF1, SCAF4, YBX1, IGF2BP1, RNPS1, HNRNPC, G3BP1, TARDBP, IGF2BP3, U2AF1, U2AF2, ELAVL1, DDX3X, ALYREF, RBFOX2, RBMX, CELF2

Column: Table1.docx-9-Gene
Genes (9): HLA-DPA1, HLA-DPB1, HLA-DOB, HLA-DMA, HLA-DOA, HHLA2, HLA-DQB1, HLA-DRB5, HLA-DMB
